Source: Rummagene, which extracts columns of genes from supplementary tables. Genes are given as human symbols even where the study used another organism, and not in the table's order.

Genes (121): ACACA, PIK3C2G, GNPTAB, LIPK, ATP6V0D1, PIK3C2B, LAMP3, PM20D1, CPB1, GALNT15, CTNS, CPN2, NAAA, ATP6V1B1, EXOC4, ATP6V0E2, OSGEPL1, HYAL2, LIPA, ASRGL1, GALNS, ENO2, IDUA, MAN2B1, GGH, RILP, NPC2, HYAL1, P4HB, GLA, ATP6V1H, PRCP, DNASE2, ATP6V1A, NAGLU, NEU1, PLA2G15, PI4K2B, MAN2C1, LYST, ATP6V1E2, LOC102724197, IDS, ATP6V1B2, LYZL2, PIK3CG, LAPTM5, SH3GLB1, CPA2, HEXB, SMG1, PGAM5, AGA, ATP6V1G1, GAA, ATP6V0B, SMPD1, PLCXD2, ATP6V1G2, ATP6V1E1, ARSD, GNPTG, DNASE2B, GBA1, NEU4, GLB1L, GANAB, DPP4, FIG4, MGAM, NPC1, ATP6V1F, HS3ST3B1, SERPINA1, FUCA1, ATP6V1C1, ATP6V0A2, ATP6V0A4, ATG4D, MAN2A1, GUSB, ATP6V0C, ACP5, ASAH1, SIAE, GSAP, PLD1, TCIRG1, ARSA, GLB1, ATP6V1C2, GANC, PIK3C2A, LAMP1, PGGHG, EXOC2, ATG4B, PIK3C3, ALPL, ATG4A, GALC, DNPEP, LAMP2, DPP7, ATP6AP1, PLCD4, ATP6V0D2, ATP6V0E1, HYAL3, PIK3CA, PIK3CB, ATP6V0A1, ACP2, EEA1, OSGEP, HGSNAT, MANBA, ATP6V1D, EXOC5, MOGS, ATG4C
Column: ACEL-21-e13713-s001.docx-2-Symbol
Caption: by immunoblot for LE/MVBs markers and enzymatic assays for the endolysosomal enzyme β‐hexosaminidase [Figure **S1**]  Appendix S1  Click here for additional data file

Paper: PMC9577956
